Paper: PMC4460137
Gene lists read by software from the paper's tables and supplementary files (Rummagene). Names were converted to human gene symbols, whatever the organism studied; row order is not kept.

Column: pone.0129282.s008.docx-0-
Caption: no language restrictions. The search strategy for each database is available in S3, S4, **S5**  CINAHL search strategy.(DOCX)  Click here for additional data file
Genes (18): FAU, PSMD1, RPS13, RPS15, RPS16, RPS17, RPS18, RPS19, RPS20, RPS21, RPS23, RPS24, RPS25, RPS26, RPS27, RPS28, RPS29, RPS5
